Paper: PMC12250319
Gene lists read by software from the paper's tables and supplementary files (Rummagene). Names were converted to human gene symbols, whatever the organism studied; row order is not kept.

Column: ijms-26-06239.nxml-Table_2-Gene
Genes (5): BTG2 CCNI CDC34 PLCB1 TTN
